Paper: PMC9245282
Source: Rummagene, which extracts columns of genes from supplementary tables. Genes are given as human symbols even where the study used another organism, and not in the table's order.

Column: 12885_2022_9800_MOESM2_ESM.docx-0-Candidate_variant
Caption: of germline single nucleotide polymorphisms (SNPs) in patients with unique clinical courses. In all, **2**  Additional file 2: Supplementary Table 2. Novel variants not previously described in dbSNP, Clinvar, 1000G, COSMIC databases
Genes (11): PTPN14, KIF1B, NTRK2, PHOX2B, BARD1, TIAM1, ALK, ATRX, BRCA2, CHD5, CASZ1
